Paper: PMC3180474
Source: Rummagene, which extracts columns of genes from supplementary tables. Genes are given as human symbols even where the study used another organism, and not in the table's order.

Column: 1756-0500-4-355.nxml--name
Caption: We utilized gene array (GEO GSE6197; Table **2**)  Amiloride sensitive channelsα-ENaCαβ-ENaCαγ-ENaCαβγ-ENaCASIC2aASIC1aCNGA1CNGA2CNGA3HCN1HCN2HCN3HCN4TRPV1TRPV2TRPV4TRPV6
Genes (12): HCN4, HCN1, TRPV1, CNGA1, TRPV4, TRPV2, HCN3, HCN2, CNGA2, CNGA3, ASIC2, TRPV6
